Paper: PMC8495381
Source: Rummagene, which extracts columns of genes from supplementary tables. Genes are given as human symbols even where the study used another organism, and not in the table's order.

Column: ijbsv17p3760s8.xlsx-Supplementary_Table_S6-Unnamed_2
Caption: Supplementary table 7  Click here for additional data file
Genes (132): KDELR1, TMBIM6, SLC7A1, SLC7A11, PPIC, GPC6, SPOCK2, TMT1A, FGF14, EGR1, IGFBP3, PDIA3, RPN1, GALNT12, OS9, AP2S1, PRG4, GOLGA4, PRKCSH, CDHR3, DNAJC10, USO1, SFRP1, CD320, EDN3, LEPR, DUSP1, BPIFB2, GABRA1, CST3, CD63, SMOC1, SLC30A8, SPMIP6, TM9SF2, BPIFA1, ID1, SDF2L1, PCSK1, SLC1A2, LPCAT1, MUC13, SSR2, AGR2, GPAA1, ERO1B, TFF1, C6orf62, SERPINA6, DST, BAG1, RAMP1, RPS23, ODC1, ARSL, TSPAN8, SDCBP, TFF3, AGR3, MZT2B, TESC, SPTBN1, ERP29, SPCS3, GOLPH3, BMPR1B, IFI27L1, SSR1, NAGLU, ETFB, CXCL16, H2AZ1, TMEM147, CALU, CRELD2, CRYBA2, P4HB, MID1, SRGAP1, JUNB, CNPY3, LKAAEAR1, PAK3, FST, HSPA5, A1BG, TM7SF3, SLC16A7, CALY, SH3BGRL, FAM114A1, INS, SPTSSA, SCARB2, SCGB2A1, SMIM24, SYNGR4, PTP4A1, CEACAM6, ITGA2, SSR3, ANG, VGF, TMSB4X, PTP4A2, TMEM258, RPN2, MLEC, PDIA4, HINT1, PDIA6, MANF, CDH9, LCOR, GNAS, CKB, SYNE1, ERGIC3, ALDH1A1, UGT2B11, TFPI, CUTA, MESD, FKBP2, RABAC1, SMARCA1, DERL1, HMGB2, TH, HMGN2, HSP90B1, KLF2

Column: ijbsv17p3760s7.xlsx-Sheet1-Supplementary_Table_S6_Genes_in_each_expression_subpatterns_of_the_pseudo-time_heatmap_Related_to_Figure_4C_4D_4E
Caption: Supplementary table 6  Click here for additional data file
Genes (983): RBP1, ATP5F1D, PCLAF, ERP29, LAMP1, MUC13, ZNF117, RASD1, TGOLN2, PEMT, CIRBP, CLPTM1L, ZWINT, SST, FBXO17, APH1B, ACTB, UCN3, SLPI, FUCA1, HMGCS2, UBE2B, RSPH9, ARFGEF3, TENT5A, RPL34, GPAA1, TRPM3, ATP6V0B, SCG2, HMGN3, TBX19, CD24, FBXW5, HINT1, ECHS1, DEPDC1, CD74, ARL2, JUNB, PTP4A1, PCSK1N, SERPINA1, CDS1, H2AZ2, FAM174A, MMP24OS, UBE2D2, SKA1, ARRDC3, CYP4F3, ATP1B2, HSBP1, TBCA, NMU, TZMP1, TINAGL1, H3-3A, ATP8B1, MS4A8, TMEM258, SERF2, PAFAH1B3, UNC13A, ATP5ME, COPB2, ENO1, GNB2, PAX6, BMP2, HTRA1, GDE1, MGP, SERPINA10, COX5A, MRPL22, TEX264, HMGN2, S100B, APOC3, ASB4, RACK1, KCTD12, CMBL, CMTM8, TUBB, GUSB, TRDN, PPIB, CALM2, KLKB1, BRI3, PLIN3, HEBP2, PCSK2, NSG1, TLE4, ARSL, HSPA1A, TMCC3, ANKS1B, SERPINA6, RPS16, DOCK10, NDUFV2, HPGD, CEP55, IFI27L2, MRPS12, PMAIP1, PCK1, ATP6AP1, CCNB1, NUDCD2, ERRFI1, GOLGA7B, ROMO1, RPL13A, KCNJ16, NME5, SKP1, OST4, TMED10, LIMCH1, KPNA2, GPC6, SYT4, SLC3A2, RPS19, SPC24, ENPP1, NAT14, FGF14, CBR1, PRLR, GGA2, H3-3B, CA9, SFRP1, PARVB, SLC1A2, FAM3C, LRPAP1, IVNS1ABP, DHRS2, H4C3, ARF1, DEPDC1B, GPRC5C, SEC61A1, HBEGF, SCP2, PAIP2B, TMT1A, COX7C, PCBD1, CNPY2, WNT4, TROAP, PAK3, POSTN, KRT8, RPS27L, TRPC4, DRD1, DEK, SARAF, TMEM205, MCRIP2, MRLN, CYSTM1, TSHZ2, IER3IP1, C1orf122, QDPR, CIB1, CDCA3, TSPAN13, SLC6A8, TMEM86B, HIGD2A, DST, BTG2, SAT1, PGAM1, DIAPH3, ISL1, ANLN, QPCT, ANKRD37, RFLNB, BHLHE40, ADH6, CLTC, CXADR, EIF4G1, KLF6, NDUFB10, SSTR2, APLP2, GUK1, UGT2B11, SSR2, MIS18BP1, CBARP, ZFP36, RPL36A, AZGP1, ZFR2, HES4, SMIM5, MRC1, TMED3, PLCXD3, SH3RF1, TMEM141, DNER, CDH2, UQCRB, TFPI2, TAF7, A1BG, HSD17B11, CDCA8, PPDPF, CDH10, KNSTRN, HMGB1, CCT2, BPIFB2, CENPW, SLC16A7, SLC39A6, SLC30A8, AGT, SULT1B1, LMAN1, CKB, STARD10, IFI27L1, ATP5F1A, CCDC107, RABAC1, RPS21, SLC39A11, UBE2S, CHPF, CLDN7, RPL11, SYNDIG1, SRSF11, MXD3, C1QL1, PRG4, ATOX1, NDUFS5, MLXIPL, KIF12, PAPPA2, PALLD, IER3, NEDD9, CDKN2D, GTSE1, CKAP2, DAP, VAMP8, RPL3, ATP2A3, ABCC8, KNL1, AK6, HSP90AB1, ECT2, BZW1, DERL1, JADE1, RPL17, UBL5, ELAPOR1, HSP90B1, NUPR1, IRX3, GEM, TM9SF3, SPOCK2, MTPN, HNRNPH1, CD82, SEMA3D, ASF1B, VAPA, CRELD2, OAZ1, DDOST, CDK6, IGFBP2, NPPC, KIF3A, CENPF, CDC42SE2, COX6B1, CCT5, SLC39A3, HIGD1A, LMNA, RTN4, NKD2, AURKA, CCNA2, FST, SYT5, NDUFA3, NR2F6, NFKBIA, ARHGAP5, TMED7, MDH2, LASP1NB, PITPNA, RPL38, ALDH7A1, ALDH6A1, KIF23, FGFR3, COTL1, RAD21, SCG5, CALU, ANXA13, RRAD, TMEM176B, FCGRT, GAS7, CCNB2, RASA4, CCNH, PHLDA1, DLGAP5, HOXB2, CKAP2L, IGF2, NT5E, HSPA5, GRAMD4, BMPR1B, ZDHHC12, CKS1B, FAM111B, GAPDH, TUBA1B, TMSB10, RPS25, ANXA4, HNRNPA1, PIMREG, SMPD1, GUCY2C, RBM47, TIMP1, SDCBP, NEU1, GDA, CD44, LRR1, UGT2B15, EIF5, SMARCA1, PFDN5, RPL18, HEXA, PTP4A2, PRODH2, SYNE1, S100A6, CCK, TMSB4X, MKI67, NUCB1, PCP4, RPS29, ONECUT2, MGAT4C, SHISAL2B, TMEM147, SLC16A9, PLK2, ALDH2, PRDX2, RPS24, STMN1, CBX6, DUSP1, SGO1, MYL6, FAM133A, PAM, ACTG1, CFD, EPS8, SRP19, MAFB, NDC80, HSPA8, TM9SF2, CREB5, CD9, CKS2, ANG, CD46, SMIM14, HLA-A, TUBA1C, NRXN1, NDUFB2, UQCC5, OS9, RGCC, AQP3, ATP6V0E1, ACSL1, CRB3, SCAMP2, PEG10, NUF2, RPS14, AGR3, B2M, VIM, FGB, TMPO, TMEM45B, RPS27, PPIC, ARF3, GLS, ECI2, RPS28, C2CD4B, PCSK1, MAP1B, NDUFB7, CITED2, TMEM9, SPCS3, RPL36, NPW, DPYSL3, TPPP3, ALDOA, MDK, RPL9, PDIA3, RPLP1, SNCA, PPIA, HMMR, LSM4, RRM2, PARM1, RPN2, ERICH2, YIPF2, DKK3, PLD3, LDHB, PRC1, TM7SF3, CALM1, CEP126, MZT2A, EEF1A2, NLGN4X, RPL7A, DIRAS3, EIF4G2, JUND, RET, SPINK2, MLLT3, GPX4, KIAA1671, GOSR2, TUBA1A, VSTM2L, SPTBN1, NUCB2, ACVR1C, KRTCAP2, MANF, NDRG1, CCDC198, HMGB3, RAMP1, CDH9, CD99L2, ELL2, GRIA4, ABCC9, BEX3, CD163L1, ALB, AQP7, SH3BGRL3, GLUL, SRGAP1, SCAMP1, GMPPB, WFDC2, IGFBP3, FKBP11, TMEM47, EGR1, EIF1AX, B3GALNT2, JPT1, COXFA4L3, ATP5MJ, PRDX4, CDHR3, TRNP1, ARC, CST3, C6orf58, NAA20, CHCHD2, MARCKSL1, HOPX, MT1E, FKBP2, PCDHB5, COX6A1, WDR83OS, YBX3, KCNQ3, NUSAP1, SSC5D, DPP4, CRIP2, MKLN1, TPST2, H2AZ1, ABHD14A, NDUFA5, NPAS4, USO1, PBXIP1, METRN, SRPRB, BTG3, ATP5F1E, APLP1, HLA-C, DSTN, LKAAEAR1, CTSD, IER5L, TFF1, EDF1, TMSB15A, FOXP1, APP, TFF3, CDKN1A, CD14, ID4, CDKN3, SEZ6L, PET117, EPCAM, MGST1, VGF, ANGPTL3, TSC22D3, EMP2, C2CD4A, DNAJC10, CNFN, NRXN3, PHB1, TIMP2, ADD2, CD63, LEPR, KIF20B, RCN1, PCDH17, MYL12B, SDF2L1, IFI6, SMCO4, ISCA2, HSPH1, SH3BGRL, UQCR11, COL16A1, TK1, RPL14, SCGB2A1, ATF3, PPIL6, CXCL16, RGS4, CFL1, TOLLIP, SAR1B, RPS26, SHC4, ID3, IER2, PBK, GOLGA4, HEPACAM2, IGFBP4, HSP90AA1, DNAJA1, TSPAN1, SCN1B, TESC, TDRD9, APOH, HSPD1, KDELR1, NAGLU, MID1, BET1L, LOXL4, GALNT12, MT1X, CTSZ, AKAP9, ARX, UBL3, SPTSSA, RER1, UBE2T, SLC7A8, CEACAM6, SLC7A1, KCNMA1, ATP5MC2, MOB1B, GABRB3, LMCD1, MT2A, ENPP2, VKORC1, COX8A, P4HTM, ARL1, CEBPD, SLC29A1, GC, FABP6, NME3, ETFB, CSNK1A1, IGFBP1, FEV, NIPSNAP2, CLU, PDIA4, PDK4, SCARB2, TH, PCDHA10, ID1, RPL10, EFEMP1, RPS20, SYNE2, CRYM, ZNF331, EDN3, MIDN, AKAP1, CAMLG, BEX4, LRRFIP1, GOLPH3, MELK, FTL, FOXM1, GDF15, CCT6A, RPL41, KCNH2, NPM1, PLOD3, DDX39A, EGFL7, CRYBA2, TWF1, ST8SIA3, EGFR, SNX3, SYNGR4, PRKCSH, BOD1L1, PIGT, MAD2L1, SQSTM1, VTN, SLC18A2, MCC, MLPH, FXYD2, TMEM106C, COX7A2, CHRNA5, G3BP2, TM4SF4, BCR, PTGR1, ACMSD, VIL1, RPS3A, DGKH, NACA, RPS23, MAGEA3, NEFL, FOSB, CHGA, HSPB1, DDC, MYDGF, P4HB, CLSTN1, ADGRG1, AP1S1, SMOC1, MACROH2A1, KLF10, ARLN, C6, JTB, IGFBP7, VMP1, NR1D1, HSPE1, EGR4, GPX3, KDELR2, NDUFB1, SSR4, NEK2, SORBS2, TGFBR3L, EGR3, ZNF24, RPL37A, SMS, PSMD8, ZKSCAN1, EPHA4, TMED6, SERINC2, ACP3, PKM, GATA6, SALL1, MAP1LC3A, SCN3A, INS, TMEM190, GFUS, HOXB13, PPP2R5A, ALDH1A1, ASPM, SLC25A6, MZT2B, AP2S1, SPINK1, EZH2, MAGEA1, FAM111A, BAG1, INSR, CAMK2N1, NCAPG, RPL23, TRIP11, HMGB2, GRIA2, SEZ6L2, RPL37, KIFC1, GADD45B, CERS1, TMBIM6, CUTA, TMEM236, RPL15, TFPI, GRN, MAGED1, EHF, FAM174C, DDX5, TPT1, DBF4, MESD, COPE, GRM3, NWD1, TUBB4B, CENPU, PHPT1, BPIFA1, SSR1, TSPAN8, BLVRB, BSG, TYMS, TERF2IP, TMEM176A, TPH1, CD81, RAD51AP1, DEPP1, SOCS3, LYZ, C12orf75, PLS3, ODC1, ERO1B, LAMA4, HNRNPA0, LCOR, VEGFC, CDC20, IRF1, MRPS7, CENPA, ATP13A1, AGR2, AURKB, NDUFA7, TACC3, TMEM238, KCNJ3, TGFBR2, ITGA2, BCAP31, SLIRP, SMC2, AHSA1, YIPF3, SCD, ESRRG, PARK7, MLEC, COMMD8, LY6H, SDR16C5, HJURP, SPAG5, SSR3, PPM1K, RPS6KA3, MND1, SLC7A11, CCL26, LDHA, C6orf62, PDIA6, PODXL2, ITFG1, RPL39, FTH1, LPCAT1, TRPM5, CD164, MUCL1, CPEB4, ERGIC3, MYL12A, MAGT1, COX17, RPL29, KRT10, FXYD3, TAF9, KIF2C, ARSJ, TMED5, PAIP2, RPL21, COMMD10, STMN2, CCDC34, SKA3, YIPF6, PTMA, CENPK, GAS2L3, UQCRQ, FOS, ATP5F1B, ID2, CBX5, SMIM24, DBI, C12orf76, TPX2, C14orf132, CPD, BIRC5, CASR, RAP1GAP2, SAMD11, PPY, SMC4, TENT5C, FXYD5, NICOL1, PHF19, TPI1, TMEM208, ATP6AP2, CALR, CPE, ARL6IP1, BNIP3, NDFIP1, FAM114A1, RPL35, ALDOB, SMIM22, SCG3, CREB3, SETBP1, NDUFAF3, SCPEP1, RPL12, RHEB, NNMT, CCL15, RPN1, CD320, GLB1, NOVA1, KRT19, SGO2, ITM2C, PDXK, DEFB1, CHGB, GABRA1, VOPP1, RACGAP1, RPL28, XBP1, CENPE, TNRC6C, NDUFA2, CALY, IRX2, LMO7, CENPM, IDH2, ANAPC16, CDK1, SPTSSB, SPINT2, REEP2, RNASEH2A, ANK2, COA3, TTR, PGK1, HERPUD1, TMEM59, GNAS, CNPY3, EIF4A2, PTTG1, GCNT1, FLNB, GFPT1, SCGN

Column: ijbsv17p3760s7.xlsx-Sheet1-Unnamed_3
Caption: Supplementary table 6  Click here for additional data file
Genes (251): RAD51AP1, CKAP2L, LPCAT1, FGB, GNAS, RRM2, FGF14, PDK4, SKA1, ARSL, CD63, PTP4A2, HMGB3, MESD, KIF23, SSR3, HMGB2, SSR1, PCLAF, IFI27L1, CDCA3, PDIA4, OS9, SPC24, CDKN3, MACROH2A1, TMEM106C, RPL28, CD320, PCSK1, DEPDC1B, FAM111B, UBE2T, RAD21, MANF, CEACAM6, TM7SF3, CRELD2, MID1, TPT1, SSR2, LIMCH1, BAG1, H4C3, BIRC5, DEK, TUBA1C, CALU, CKS2, BMPR1B, TMSB4X, KPNA2, CKAP2, CDH9, KIF20B, MLEC, GPC6, IDH2, PPIC, ADD2, IGFBP3, FOXM1, GAS2L3, ARL6IP1, CCDC34, CDKN1A, HMGN2, AGR2, LSM4, SDCBP, JPT1, HMGB1, DBF4, ANLN, AURKB, ARSJ, HNRNPA1, MUC13, H2AZ2, RNASEH2A, HSPA5, KIF2C, MKI67, NUSAP1, LKAAEAR1, ECT2, DNER, SPTSSA, PDIA3, GOLGA4, CENPU, TUBA1B, ZDHHC12, CENPW, LCOR, TROAP, PAFAH1B3, PIMREG, KIFC1, KNSTRN, GOLPH3, KDELR1, MELK, TUBB4B, PBK, SLC16A7, TPX2, CENPF, BTG3, CCNA2, NUF2, CFL1, DIAPH3, HMMR, DLGAP5, GABRA1, DEPDC1, HJURP, PIGT, ASF1B, PRKCSH, ASPM, SGO2, GDF15, PTP4A1, EPS8, RAMP1, CDC20, SPOCK2, FAM111A, ERP29, RPN2, PRC1, TESC, C6orf62, KRTCAP2, GALNT12, EZH2, PHF19, SYNE1, PDIA6, ODC1, PTMA, CENPK, SGO1, ITGA2, CUTA, MZT2A, NMU, SCG2, MND1, TM9SF2, SRGAP1, CENPE, P4HB, ANG, FKBP2, LRR1, TMEM59, SDF2L1, SCARB2, TYMS, CTSZ, TUBB, SMC4, CKS1B, CDCA8, FAM114A1, GTSE1, NAGLU, TMEM258, NDC80, CENPM, SYNE2, HES4, TMEM238, UBE2S, NCAPG, JADE1, CALM2, RPN1, CDK1, MZT2B, BPIFB2, ERGIC3, SMC2, TMPO, MIS18BP1, CDHR3, H2AZ1, NEK2, STMN1, TMBIM6, CNPY3, BPIFA1, DNAJC10, FST, RPS27L, NUCB2, CBX5, CEP55, CCNB1, TMSB15A, RHEB, CPE, MGP, CCNB2, SPTBN1, CENPA, SFRP1, SMOC1, MXD3, DDX39A, SKA3, SMS, SLC7A1, SPINT2, GPX3, DST, TFPI, ATP5F1E, KNL1, TACC3, MAD2L1, RABAC1, IGFBP2, SPAG5, USO1, SLC1A2, AP2S1, TSPAN8, UGT2B11, GPAA1, CDKN2D, PTTG1, RACGAP1, PAM, LEPR, ZWINT, CXCL16, DERL1, SPCS3, C1QL1, LMO7, TK1, TMEM147, FAM133A, HSP90B1, PPIA, RPS19, AURKA

Column: ijbsv17p3760s7.xlsx-Sheet1-Unnamed_6
Caption: Supplementary table 6  Click here for additional data file
Genes (116): KCNH2, MRPS7, ALB, HSP90AB1, FTH1, SCGN, SNX3, OAZ1, CA9, RPL18, CMBL, TERF2IP, MAGEA3, STMN2, EGFR, BNIP3, DNAJA1, HSPE1, MT2A, ALDOA, NEFL, MYL6, MARCKSL1, H3-3B, SCP2, CITED2, IRX2, PLD3, C12orf75, DOCK10, CCDC107, ARF3, NME3, ARX, KRT8, TOLLIP, SERINC2, COL16A1, MT1X, NR2F6, CRIP2, TRNP1, UBL3, TPPP3, C12orf76, SALL1, HEPACAM2, RTN4, CBX6, NNMT, TSHZ2, UQCR11, SMIM5, AK6, ANAPC16, NRXN1, ONECUT2, ATP6AP2, C14orf132, B3GALNT2, RPL29, CRYM, CBR1, TMCC3, CASR, DPP4, SHISAL2B, PCBD1, PPIL6, B2M, WDR83OS, SERPINA1, DSTN, EGR4, CALM1, CLU, BRI3, ISL1, ERICH2, TINAGL1, EGR3, GUCY2C, LY6H, NR1D1, HSBP1, ACP3, ARLN, MLLT3, TMEM141, HMGCS2, IGF2, COX6A1, ACTG1, ARL2, C6, INS, NDRG1, NDUFB7, DGKH, TRDN, NAT14, PCSK2, FTL, GPX4, IRX3, MOB1B, APP, MT1E, KRT19, VIM, RPL13A, VTN, BEX4, AP1S1, H3-3A, ANXA13
